Gene lists read by software from the paper's tables and supplementary files (Rummagene). Names were converted to human gene symbols, whatever the organism studied; row order is not kept.

Genes (14): DHTKD1, DYNC1H1, EGR2, GDAP1, GJB1, HSPB8, JPH1, KIF1B, LMNA, LRSAM1, MPZ, NEFL, PMP22, TRIM2
Column: jnnp-2018-318834.nxml--CMT_subtype
Caption: has been recently proposed but it still needs general acceptance by clinicians and scientists (**table 1**)  Animal models used for emulating CMT diseasePMP22MPZLITAFEGR2MFN2KIF1BLMNAGARSNEFLHSPB1GDAP1HSPB8DHCLRSAM1DHTKD1TRIM2YARSGJB/ Cx32GJB1/ Cx32

Paper: PMC6327864
